Source: Rummagene, which extracts columns of genes from supplementary tables. Genes are given as human symbols even where the study used another organism, and not in the table's order.

Genes (9): HRAS CTNNB1 EGFR ERBB2 KRAS BRAF MET PIK3CA ALK
Column: fonc-10-01251.nxml--Unnamed_0; fonc-10-01251.nxml--GENE
Caption: presentations while a single patient harboring HRAS gene mutation presented with SQCC. Details in **Table 2**  Illustrates the correlation between the individual genetic mutations, and various pathological types observed in our study populationEGFRALKKRASHER2METHRASBRAFPIK3CACTNNB1OTHERSTOTAL

Paper: PMC7417348
